Paper: PMC13650454
Gene lists read by software from the paper's tables and supplementary files (Rummagene). Names were converted to human gene symbols, whatever the organism studied; row order is not kept.

Column: Supplementary_Data2.pdf-0-Gene
Genes (19): FST, SUSD2, MEST, GGT5, GPR87, KRT14, CFH, ITGB4, FABP4, ITGB1BP1, SEMA3D, SPOCK1, TIMP3, KRT17, MEGF6, ANXA10, DMKN, PEG10, SGCE
